Gene lists read by software from the paper's tables and supplementary files (Rummagene). Names were converted to human gene symbols, whatever the organism studied; row order is not kept.

Genes (75): GFRA1 TNFRSF21 TNFRSF1A CSF3R FGFR1 LCN2 APOL1 MET CD274 TNFRSF4 MICA GAPDH SERPINE1 FSTL1 PKM SFRP1 NRG1 PLXNB2 IFNL1 FN1 CTSS DKK4 THBS1 SPINT2 TGM3 FSTL3 CTSA NRP1 PGD WNK3 MDH1 LRIG3 MFGE8 KIR2DL4 PCSK9 PPID LGALS8 TIMP2 CFB LGALS3BP IGFBP4 CCL5 GNS SGTA MDK GRN PLAUR OAS1 ENO1 TGFBI CTSV STAT1 DKK1 APP CST3 NOTCH3 TFPI C3 CXCL8 F2 CFH CD207 PEX5 IGFBP7 F9 THPO LAMA1 MICB L1CAM ISG15 B2M STC1 MMP7 PGAM1 LDHB
Column: viruses-11-01028.nxml--EntrezGene_Symbol
Caption: were significantly dysregulated by infection with any of the tested viruses (Table 1 and **Table 2**)  A549 proteins dysregulated by infection by indicated influenza strainsH1N1 VirusesPR8Up-Regulated ProteinsISG15OAS1CCL5STAT1B2MAPOL1CD274CTSSSERPINE1IFNL1F2PLAURMDKCFBTHPOL1CAMCXCL8CD207F9Down-regulated proteinsPPIDTGM3PGAM1MDH1LDHBENO1PCSK9DKK1DKK4APPSPINT2TNFRSF4IGFBP4PGDFN1TGFBISGTAGAPDHFSTL3CTSAMICBNOTCH3PKM2LRIG3MFGE8PEX5WNK3TNFRSF21SFRP1TNFRSF1AFSTL1IGFBP7NRP1CSF3RC3CFHSTC1FGFR1CTSVCST3PLXNB2LGALS8NRG1GNSMICALAMA1LAMB1LAMC1THBS1TIMP2MMP7LCN2GRNTFPIGFRA1METKIR2DL4LGALS3BP

Paper: PMC6893437
